Paper: PMC8141661
Gene lists read by software from the paper's tables and supplementary files (Rummagene). Names were converted to human gene symbols, whatever the organism studied; row order is not kept.

Column: main.nxml--Genes_no_of_patients
Genes (8): RPL9 CREBBP HOXD13 SALL4 FANCA SLC26A2 FGFR2 GDF5
